Source: Rummagene, which extracts columns of genes from supplementary tables. Genes are given as human symbols even where the study used another organism, and not in the table's order.

Genes (8): LMNA, MYBPC3, TNNT2, TTN, MYH6, MYH7, TNNI3, TPM1
Column: v1.xml-Table-Gene

Paper: PMC5807231
